Gene lists read by software from the paper's tables and supplementary files (Rummagene). Names were converted to human gene symbols, whatever the organism studied; row order is not kept.

Genes (119): ACTR6, ADAM10, AIDA, AKNA, ALG13, ANAPC15, ANGEL2, APOE, ARHGAP35, ARHGEF2, ASNS, ATP5ME, BAG3, BNIP1, BRAT1, CALML3, CCDC88A, CEP85, CLIP1, CNNM2, COQ6, CTPS2, DHRSX, DHX57, EAF1, EDEM3, EMP3, EPC2, EPS15, EXPH5, FBXL20, FDX1, GFER, GPN3, GPR107, H1-3, IGSF8, IKBKG, IMPA2, INO80E, KCTD18, KDELR2, KDM1B, KDM6A, LILRA2, LIPT1, LRWD1, MAGED2, MAPT, MCU, MICAL1, MTMR14, MYH14, NAA10, NCR3LG1, NDUFAF2, NDUFB9, NECAP1, NFKB1, NIF3L1, NT5C3A, NUMB, OSBPL3, PABPC3, PAFAH1B1, PDCL, PEX6, PHF20L1, PIGK, PIP4K2C, PIP4P1, PITHD1, PLXNA1, PNPLA2, POC1A, POP7, PPME1, PRPF31, PSMG2, PURB, PYM1, RAP1B, REXO2, RFXAP, RIPK1, RPP14, RPS3, RRBP1, RSF1, SDHAF3, SLC25A28, SLC4A11, SNAPC5, SPAG9, STIM1, STX3, SUZ12, TAF12, TASOR, TENT4B, TFPT, TMED9, TNIP1, TP53BP1, TRADD, TRAF2, TRMU, TTC4, TTI1, UBA52, UBE2Q2, UQCC4, UQCC5, UQCRB, ZCCHC4, ZMYM2, ZNF207, ZNF71, ZWILCH
Column: 41467_2021_26289_MOESM7_ESM.xlsx-Fig_3b_c_d_e_f_h-Fig_3b

Genes (109): ADPGK, AKR7A2, ASPSCR1, ATAD2B, ATF2, ATF7, AZI2, BCAT1, BCL11A, BCL7A, BCL9, BKGD, BLOC1S4, C16orf54, CAST, CBFA2T3, CCDC88A, CDCA5, CEP120, CEP131, CEP170, CGAS, CHUK, CTBP1, DDX10, DENND4B, DR1, DUSP12, DYM, ECD, EEPD1, EIF4EBP2, ELOA, ENTPD6, ERF, FBXL6, FBXO30, FRMD8, GABPA, GAPVD1, GNE, GPALPP1, HMGCS1, HMGN4, ING1, INPP4A, IPO11, IRF5, KDM1B, KRT1, MAP3K7, MBP, MCMBP, MCRS1, MCTP2, MIDEAS, MIS12, MKNK1, NAB2, NCBP2AS2, NCOA6, NFATC2IP, NFIC, NME7, NUDT15, NUP58, PEAK1, PITPNM1, PLCL2, PLEKHA2, PMF1, PSPH, PSTPIP2, RAD18, RAF1, RAP1GDS1, RBCK1, RBM7, RHBDF2, RIPK1, RLF, RNPEPL1, RPS6KB2, SAMD4B, SAP130, SEPHS1, SERPINB2, SLC39A3, SMAD4, SOS1, SPECC1, SRPRA, SSR2, STK11, SUPV3L1, TAB2, TAF3, THAP12, TRIM24, TTLL12, TUBE1, TYMP, UBA7, UTP25, UVRAG, WDR62, WDR76, ZMYM3, ZMYM4
Column: 41467_2021_26289_MOESM7_ESM.xlsx-Ext_D_Fig_3a-j-Ext_D_Fig_3a

Paper: PMC8523534
